Gene lists read by software from the paper's tables and supplementary files (Rummagene). Names were converted to human gene symbols, whatever the organism studied; row order is not kept.

Genes (540): ABI1, ABLIM1, ACAP2, ACTB, ACTG1, ACTR2, ACTR3, AFTPH, AGO1, AGO2, ANKHD1, ANKRD12, ANKRD44, ANO6, APBB1IP, API5, ARF1, ARF6, ARHGAP15, ARHGAP26, ARHGAP30, ARHGDIB, ARHGEF3, ARID4A, ARID4B, ARID5B, ARL5B, ARL6IP1, ARL6IP5, ARPC1B, ARPC2, ARPC3, ARPC4, ARPC5, ASXL1, ATF4, ATF7IP, ATOSA, ATP1A1, ATP5F1C, ATP5MG, ATP5MK, ATP5PB, ATP5PF, ATP6V1G1, ATXN1, ATXN7L1, AZIN1, B2M, B3GNT2, B4GALT1, BABAM2, BANF1, BAZ1A, BIRC3, BMAL1, BRD2, BRD4, BTG1, BUD23, C11orf58, C21orf91, CAB39, CACYBP, CALM1, CALR, CAMK1D, CAMK2D, CAP1, CAPZA1, CAPZA2, CAPZB, CCDC69, CCNL1, CCPG1, CD164, CD2, CD28, CD37, CD3D, CD4, CD44, CD47, CD48, CD53, CD69, CD81, CDC14A, CDC42, CDC5L, CDK6, CFL1, CFLAR, CHD1, CHMP2A, CHRAC1, CLASP1, CLEC2B, CLINT1, CLK1, CLK4, CLTA, CLTC, CNOT6L, CNOT9, CNST, COMMD6, COPS9, CORO1A, COX17, COX4I1, COX5A, COX5B, COX6A1, COX7A2, COX7B, COX7C, COX8A, COXFA4, CPEB2, CSNK1A1, CSRNP1, CSTB, CTDSPL2, CTSC, CUL1, CYBA, CYLD, CYTIP, DBI, DDX17, DDX3X, DDX5, DEK, DENND2C, DENND4A, DENND5A, DNAJA2, DOCK2, DUSP1, DYRK1A, EIF1B, EIF3A, EIF3L, EIF4A1, EIF4G3, EIF5B, ELF1, ELF2, ELOB, EMB, EML4, EMP3, ENO1, EOGT, EPB41, EPS15, ETS1, EVL, EWSR1, EXOC6, FAABTP, FBXO11, FBXW11, FKBP5, FNBP1, FOS, FOXN2, FOXO1, FRYL, FTL, FUNDC1, FUT8, FYB1, FYN, G3BP2, GABARAPL2, GAPDH, GATA3, GBP2, GDI2, GLCCI1, GLS, GMFG, GNA13, GNB1, GOLM1, GPBP1, GPR183, GPX1, GPX4, GRAMD2B, GRB2, GSK3B, GTF2B, GTF3C1, H2AZ1, H3-3A, HCLS1, HELZ, HERC2, HERC4, HERPUD1, HIF1A, HINT1, HIVEP1, HIVEP2, HMGB2, HNRNPH3, HNRNPK, HNRNPLL, HNRNPM, HNRNPR, HSP90B1, HSPA5, HYCC1, ICAM2, ICOS, ID2, IFIH1, IFNAR1, IK, IKZF2, IL21R, IL4R, IL6R, IL6ST, INPP4B, IQGAP1, IQGAP2, IRF2, ITPR2, JAK2, JMJD1C, JMY, KCNQ5, KDM4C, KDM7A, KIF2A, KIF3B, KIF5B, KLC1, KLF6, LAMTOR4, LAPTM5, LAX1, LCP2, LDHA, LRBA, LSP1, MACF1, MAF, MAGT1, MALT1, MAML2, MAN1A1, MAN1A2, MAP3K5, MAPRE2, MARCHF6, MAX, ME2, MED13L, MFSD6, MGAT4A, MGAT5, MIA3, MIER1, MIF, MIS18BP1, MMD, MOB1A, MOV10, MT-ATP6, MT-CO1, MT-CO2, MT-CO3, MT-CYB, MT-ND1, MT-ND3, MT-ND4, MT-ND5, MTDH, MYCBP2, MYL12A, MYO5A, N4BP1, NAMPT, NANS, NAP1L1, NCK2, NCOA3, NDFIP2, NDUFA2, NDUFB4, NDUFS5, NEDD9, NFAT5, NFKB1, NFKBIB, NFKBIZ, NME2, NOP10, NR3C1, NSD3, NTAN1, NUB1, NUCKS1, NUCLEOLIN, NUFIP2, NUMB, NUP153, NUP88, NUP98, OAZ1, OGT, OSTF1, PAG1, PAK2, PARK7, PCED1B, PDE4B, PDIA3, PELI1, PER1, PFN1, PHACTR2, PHC3, PHF11, PHF23, PHTF2, PICALM, PLCL2, PML, PNRC1, PNRC2, POLR1D, PPIB, PPP1CC, PPP1R12A, PPP1R15A, PPP1R16B, PPP2R5A, PPP2R5C, PPP4R3B, PRDM2, PRDX1, PRKAR1A, PRR13, PRRC2C, PSAP, PSIP1, PSMA3, PSMA6, PSMA7, PSMB1, PSMB2, PSMB8, PSMB9, PSMD12, PSME1, PTBP3, PTMA, PTP4A2, PTPN2, PTPRCAP, PXK, QKI, RAB27A, RAB5A, RABAC1, RABEP1, RABGAP1L, RAC2, RALBP1, RAN, RAP1A, RAP1GDS1, RBM8A, RBPJ, RCSD1, RDX, REEP5, RFC1, RGCC, RGS1, RHEB, RHOH, RIC1, RNF10, RNF19A, ROCK1, RORA, RSBN1L, RSF1, RSRC2, RTF1, RTRAF, RUNX2, RYBP, S100A10, SAMHD1, SAP18, SAR1B, SASH3, SAT1, SCAF11, SCP2, SEC11A, SEC24A, SEC61B, SEC61G, SELENOF, SELENOT, SEPTIN1, SERBP1, SERF2, SERINC5, SETX, SF3B2, SF3B6, SFT2D1, SH2D1A, SH3BGRL3, SH3KBP1, SIK3, SKAP1, SLC1A2, SLC25A3, SLC38A2, SLC9A9, SLCO3A1, SMAD4, SMAP1, SMARCA2, SMARCA5, SMNDC1, SNAPC1, SNX5, SNX6, SON, SP110, SPCS3, SPEN, SPNS1, SPOCK2, SPTLC2, SRGN, SRPK1, SRSF11, SRSF4, SRSF7, SS18, SSR2, SSR3, ST8SIA1, ST8SIA4, STAT1, STAT3, STAT5B, STIM1, STK17B, STK4, STPG4, STX11, STX8, SUCLG1, SUMO2, SUPT4H1, SUSD6, SYF2, SZRD1, TAB2, TAGAP, TALDO1, TAOK1, TAX1BP1, TBL1XR1, TET2, THOC2, THRAP3, TIPARP, TLK1, TLN1, TMA7, TMBIM6, TMEM156, TMEM50A, TMEM50B, TMEM59, TMSB10, TNFAIP3, TNFAIP8, TNFRSF1B, TOP1, TOX, TPM3, TPR, TRA2A, TRAF3, TRAF3IP3, TRAM1, TRIM33, TRIP12, TRPM7, TRPS1, TSPAN5, TUBA1B, TUT7, U2SURP, UBC, UBE2D2, UBE2D3, UBE2NL, UBL5, UBR2, UBR5, UBXN1, UCP2, USP15, USP25, USP37, UVRAG, VIM, VMP1, VPS54, WAS, WDR1, WNK1, WTAP, YWHAB, YWHAZ, ZC3H12D, ZDHHC14, ZDHHC20, ZFAND6, ZFP36, ZFP36L1, ZFP36L2, ZNF292
Column: 41597_2025_4957_MOESM4_ESM.xlsx-CD4_αβ_T-gene

Genes (301): ACTB, ACTG1, ACTR2, ACTR3, ADGRE5, AGO1, AIMP1, ANKRD44, APBB1IP, ARHGAP26, ARHGAP30, ARHGAP45, ARHGDIB, ARHGEF3, ARID1A, ARID4A, ARL15, ARPC1B, ARPC2, ARPC3, ARPC4, ARPC5L, ATF7IP2, ATP5MG, ATP5PB, ATP5PO, ATP6V1G1, ATP8A1, ATXN1, ATXN7L1, B2M, BANF1, BCAS3, BRD2, C21orf91, CALM1, CAMK4, CAP1, CAPZA1, CAPZB, CBLB, CCL4, CCL5, CD2, CD37, CD3E, CD44, CD47, CD53, CD6, CD8A, CDC14A, CEMIP2, CFL1, CFLAR, CHIC2, CHMP2A, CNOT2, CNOT6L, COPS9, CORO1A, COX4I1, COX5B, COX6A1, COX7B, COX8A, COXFA4, CRTAM, CSGALNACT2, CST7, CSTB, CTSW, CYTIP, DBI, DDX17, DDX3X, DENND1B, DERL1, DIS3L2, DNAJC1, DNAJC8, DOCK10, DOCK2, DOCK8, EIF3I, ELOB, ELOVL5, EMB, EML4, ENO1, ESCO1, ETS1, FAM53B, FAR2, FKBP5, FLI1, FMNL1, FNBP1, FNIP1, FOS, FOSB, FUNDC1, FYB1, FYN, GAPDH, GBP2, GLS, GMFG, GOLM1, GPR171, GPX1, GPX4, GRB2, GRK3, GRK5, GSAP, GZMH, H2AZ2, H3-3A, HBB, HCLS1, HINT1, HLA-DRA, HMGB2, HP1BP3, HSPA5, HYCC1, ID2, IFIH1, IK, IL12RB2, IL4R, ILRUN, INPP5D, IQGAP1, IQGAP2, ITCH, ITGA4, ITGAL, ITGB1, ITGB2, ITM2B, JMY, KDM2A, KDM4C, KIF2A, KLF6, LAPTM5, LAX1, LBR, LCP1, LCP2, LIMD2, LITAF, LSP1, MAN1A2, MAPRE2, MARCHF6, MAX, MBNL1, MED12L, MIA3, MIER1, MSN, MT-CO1, MT-CO2, MT-CO3, MT-CYB, MYCBP2, MYL12A, NBN, NCOA1, NDEL1, NEDD9, NFAT5, NFATC2, NHERF1, NKG7, NLRC3, NLRC5, NOL7, NR3C1, OGT, OSBPL8, OSTF1, PARK7, PARP8, PDIA3, PFN1, PHF23, PHIP, PICALM, PIK3R1, PMAIP1, PML, PNN, POLR1D, PPP1R16B, PPP3CA, PPP4R2, PPP4R3B, PREX1, PRF1, PRKCB, PSMA7, PSMB8, PSMB9, PTBP3, PTGER4, PTK2B, PTPN12, PTPN22, PTPN4, PTPRC, PTPRCAP, PVRIG, RAB27A, RABGAP1L, RAC2, RALGAPA2, RAP1A, RAP1B, RASA3, RASAL2, RBPJ, RDX, REEP5, RESF1, REV3L, RGS1, RORA, RSBN1L, RSRC2, RUNX1, RUNX2, RUNX3, S100A10, SAP18, SASH3, SAT1, SEPTIN1, SERF2, SERPINB9, SGMS1, SH2D1A, SH2D2A, SH3BGRL3, SIK3, SKAP1, SLC38A2, SLCO3A1, SMAD4, SMARCA2, SMC6, SP110, SRGN, SRPK1, SSR2, ST8SIA4, STK17B, STK4, STPG4, SUMO2, SUPT4H1, TAF15, TAGAP, TBC1D1, TBL1XR1, TET2, TGFBR2, TLE4, TLN1, TMEM59, TMSB10, TNFAIP3, TOMM20, TPM3, TRAF3, TRAM1, TRAT1, TRERF1, TSC22D2, TTF2, TUBA1B, TUBA4A, UBAC2, UBB, UBC, UBL5, UBR2, UBXN1, UCP2, UHRF2, USP24, USP25, WAS, WDR1, ZAP70, ZEB2, ZFP36L2, ZNF292
Column: 41597_2025_4957_MOESM4_ESM.xlsx-CD8_αβ_T-gene

Genes (578): ACOT13, ACP1, ACSL5, ACTB, ACTG1, ACTR2, ACTR3, ADISSP, AGFG1, AGPS, AIMP1, ANXA6, AP2S1, APOBEC3B, ARF6, ARHGAP26, ARHGDIA, ARHGDIB, ARPC1B, ARPC2, ARPC3, ARPC4, ARPC5, ARPC5L, ATG5, ATP5F1A, ATP5F1C, ATP5F1D, ATP5IF1, ATP5MC1, ATP5MC3, ATP5ME, ATP5MG, ATP5MK, ATP5PB, ATP5PF, ATP5PO, ATP6V1F, ATXN1, ATXN7L1, BANF1, BAZ1B, BCAP31, BCL2A1, BID, BUD31, BZW2, C11orf58, C12orf57, CACYBP, CALM1, CALM3, CALR, CAMTA1, CANX, CAP1, CAPNS1, CAPZA1, CAPZA2, CAPZB, CCDC12, CCDC25, CCDC50, CCT3, CCT4, CCT5, CCT6A, CCT7, CCT8, CD164, CD48, CDC123, CDC37, CDK2AP2, CDK6, CFL1, CHMP2A, CHMP4B, CHRAC1, CIB1, CKS2, CLTA, CLTC, CNN2, CNP, CNST, COL19A1, COPS4, COPS9, CORO1A, COX17, COX4I1, COX5A, COX5B, COX6A1, COX7A2, COX7B, COX7C, COX8A, COXFA4, CRK, CSK, CSTB, CTCF, CTNNBL1, CYBA, CYCS, DARS1, DAZAP2, DBI, DCP2, DDOST, DDX21, DDX39B, DDX46, DEK, DENND4A, DNAJA2, DNAJC7, DNAJC8, DNMT1, DPM1, DPY30, DUT, DYNC1LI1, DYNLL1, ECHS1, EEF1D, EEF1G, EIF1AX, EIF1B, EIF2A, EIF2S1, EIF2S2, EIF3A, EIF3D, EIF3I, EIF3J, EIF3L, EIF3M, EIF4A1, EIF4A3, EIF4E, EIF4H, EIF5B, EIF6, ELOB, EMB, ENO1, ENY2, EPS15, ERH, ETF1, EWSR1, EZH2, FAM32A, FAM53B, FBL, FBXW11, FERMT3, FKBP3, FTL, FUNDC1, FUNDC2, FUS, GABARAPL2, GAPDH, GDI2, GHITM, GLCCI1, GLIPR1, GLRX3, GMFG, GMPS, GNAI2, GNB2, GNG10, GPX1, GPX4, GRB2, GSPT1, H1-3, H2AZ1, H2AZ2, H3-3A, HCLS1, HDAC1, HDGF, HIGD2A, HINT1, HLA-DRA, HMGB2, HNRNPA1, HNRNPA3, HNRNPC, HNRNPD, HNRNPK, HNRNPM, HNRNPR, HNRNPU, HNRNPUL1, HP1BP3, HSP90AB1, HSP90B1, HSPA5, HSPA9, HSPD1, HYPK, IFNAR2, IK, ILF2, ILF3, ILK, IMMT, INO80, KARS1, KPNB1, KRTCAP2, LAMTOR4, LARP4, LBR, LDHA, LMAN2, LMNB1, LRPPRC, LSM2, LSM7, LSM8, LSP1, MACROH2A1, MAGOH, MAGOHB, MAP1LC3B, MBD2, MDH1, METAP2, MGARP, MGMT, MIF, MIS18BP1, MOB1A, MOV10, MRFAP1, MRPL17, MRPL20, MRPS25, MT-ATP6, MT-CO1, MT-CO2, MT-CO3, MT-CYB, MT-ND1, MT-ND3, MT-ND4, MT-ND4L, MT-ND5, MTERF3, MYL12A, MYO5A, MYO9B, NANS, NAP1L1, NARS1, NASP, NDUFA1, NDUFA13, NDUFA2, NDUFA5, NDUFAB1, NDUFB10, NDUFB11, NDUFB3, NDUFB4, NDUFB7, NDUFB8, NDUFB9, NDUFC2, NDUFS4, NDUFS5, NDUFS6, NDUFV2, NEDD8, NFATC1, NHERF1, NIFK, NME1, NME2, NOL7, NOLC1, NONO, NOP10, NOP56, NPM1, NSMCE2, NTAN1, NUCKS1, NUCLEOLIN, NUDC, NUDT21, NUP50, NUTF2, OAZ1, OLA1, OSTF1, PABPN1, PARK7, PARP1, PCBP1, PCBP2, PCLAF, PCMT1, PCNA, PDAP1, PDCD10, PDCD5, PDIA3, PDIA6, PFDN1, PFDN2, PFN1, PHB1, PHF23, PHF5A, PHTF2, PLEKHA2, POLD3, POLE4, POLR1D, POLR2D, POLR2E, POLR2F, POLR2G, POLR2J2, POMP, PPA1, PPIB, PPIG, PPP1CC, PPP1R18, PPP2R1A, PPP4C, PPP4R3B, PRDM2, PRDX1, PRDX2, PRDX3, PRDX4, PRELID1, PRKAR1A, PRMT1, PRPF40A, PRR13, PSIP1, PSMA1, PSMA3, PSMA4, PSMA6, PSMA7, PSMB1, PSMB2, PSMB4, PSMB7, PSMB8, PSMB9, PSMC3, PSMC5, PSMC6, PSMD1, PSMD14, PSMD2, PSMD8, PSME1, PSME2, PTBP1, PTGES3, PTMA, PTPRCAP, PXK, R3HDM1, RAB5IF, RAC1, RAC2, RAD21, RAE1, RALBP1, RAN, RANBP1, RAP1A, RBBP7, RBM8A, RBMXL1, RCSD1, REEP5, RER1, REX1BD, RFC2, RGS19, RHEB, RIF1, RNASEH2B, RNASEH2C, RNF181, RNF19A, RNPS1, RPA3, RPL26L1, RPL4, RPL7, RPL7L1, RPS12, RPS17, RPS18, RPS27L, RPS4X, RPS6, RPSA, RRAGC, RSL1D1, RTF1, RTRAF, RUNX2, RUNX3, RWDD1, S100A10, SAFB2, SAP18, SCAND1, SCFD1, SCP2, SDF4, SDHB, SDHD, SEC11A, SEC11C, SEC61B, SEC61G, SELENOF, SELENOH, SELENOT, SELENOW, SEPTIN1, SERBP1, SERF2, SF3B2, SF3B3, SF3B6, SFPQ, SFT2D1, SH2D1A, SH3BGRL3, SLC25A3, SLC25A5, SLC25A6, SMARCA4, SMARCE1, SMC1A, SMC3, SMC4, SMC6, SMDT1, SMG7, SMIM7, SMS, SMU1, SNF8, SNRNP200, SNRNP25, SNRNP40, SNRPA1, SNRPB, SNRPC, SNRPD1, SNRPD2, SNRPE, SNRPF, SNRPG, SNW1, SNX3, SNX5, SNX6, SOD1, SORL1, SP110, SPCS1, SPCS3, SREBF2, SRI, SRP14, SRPK1, SRSF10, SRSF2, SRSF3, SSB, SSR1, SSR3, SSRP1, ST6GALNAC4, STMN1, STPG4, STRAP, STX11, SUCLG1, SUMO1, SUMO2, SUPT4H1, SUSD6, SYNCRIP, SZRD1, TAF15, TALDO1, TCEA1, TCP1, TENT5C, THRAP3, TIPRL, TKT, TLN1, TMA7, TMCO1, TMED4, TMED9, TMEM147, TMEM258, TMEM50A, TMSB10, TOMM20, TOP1, TOPBP1, TOR1AIP1, TPI1, TPM3, TPR, TRAF3, TRAM1, TRIP12, TSPO, TUBA1B, TUBA4A, TUBB, TUBB4B, TWF2, TXNDC17, TXNL1, UBE2D3, UBE2NL, UBE2V1, UBE2V2, UBL5, UBXN1, UBXN4, UCHL5, UCP2, UFM1, UPF2, UQCR10, UQCRC1, UQCRC2, UQCRFS1, UQCRQ, USP1, VASP, VBP1, VCP, VDAC2, VIM, VMP1, VPS28, VPS29, VPS36, VTA1, VTI1B, WDR1, WDR83OS, XPO1, XTBD1, YBX1, YWHAB, YWHAQ
Column: 41597_2025_4957_MOESM4_ESM.xlsx-Cycling_T-gene

Genes (496): ABTB2, ACTN1, ADD1, ADGRE5, ADNP, ADSL, AEBP2, AGO1, AKNA, AKT3, ANKIB1, ANKRD28, APMAP, APPL2, ARAP2, ARB2A, ARF4, ARFGAP3, ARHGAP17, ARHGAP5, ARID1A, ARID2, ARID4B, ARL15, ARL6IP1, ARPC1B, ARPC2, ARPC5L, ARRDC3, ASAP1, ASXL2, ATF4, ATP1A1, ATP5F1A, ATP5PO, ATP6V1G1, AUH, AUTS2, B4GALT1, BABAM2, BAZ2B, BCAP31, BIN1, BMP2K, BTG1, C1orf21, C6orf62, CAMK4, CBLB, CCDC12, CCDC186, CCNI, CD164, CD2, CD247, CD2AP, CD3D, CD3E, CD47, CD6, CD63, CD84, CD96, CDK17, CDV3, CEP170, CGGBP1, CHD6, CHD9, CHST11, CHSY1, CLASP2, CLDND1, CLOCK, CLTA, CMC1, CMIP, CMTM7, CNOT2, COG5, COL19A1, COPS9, COQ10B, CORO1C, COX4I1, COX5B, COXFA4, CREM, CRTAM, CST7, CTSD, CTSW, CUL2, CUX1, CXCR4, CYBA, CYRIA, DAZAP1, DBI, DCLK1, DDIT4, DDX17, DDX6, DENND1A, DGKZ, DNAJB4, DOCK5, DST, DUSP16, DUSP5, DYRK2, EDEM3, EIF1, EIF1B, EIF2AK3, EIF3I, EIF4A1, ELK3, ELL2, ELOB, EMB, ENAH, EPC2, ERO1B, ETV6, EXOC1, EXT1, EZR, FAM53B, FBXL17, FBXL20, FBXO22, FBXO34, FCGRT, FGL2, FLI1, FLNB, FNBP1, FNBP4, FNIP1, FNIP2, FOSB, FSCN1, FTL, GALNT1, GALNT7, GFM1, GLG1, GNAQ, GOLIM4, GOLM2, GPR174, GPR183, GPX4, GRK6, GSAP, GSE1, GTF3C1, H1-3, H2AZ2, H2BC21, HBB, HDAC1, HDAC7, HDAC9, HEATR3, HMOX2, HNRNPA0, HNRNPA1, HOOK3, HPSE, HS3ST3B1, HSPA5, IGF2BP3, IKZF2, IKZF3, IL12RB2, IL17RA, IL21R, IMMT, INPP5D, INPP5F, ISG15, ITGA4, ITGAM, ITGB1, ITGB2, ITM2B, ITM2C, ITPR2, ITSN2, JAK2, KAT6B, KCNQ5, KDM5B, KDM7A, KDSR, KHDRBS1, KLF12, KLF2, KLF6, KLHL15, KLRK1, KRAS, L2HGDH, LAT2, LCK, LCP2, LITAF, LPP, LRBA, LRCH1, LRCH3, LYST, MACROH2A1, MAMDC4, MAN1A1, MAP2K5, MAP3K8, MAP4K5, MAPK8, MAPKAP1, MARCHF6, MBD5, MBTD1, MEF2A, MEX3C, MIA3, MIS18BP1, MLLT6, MPP7, MSI2, MTPN, MYO9B, NAF1, NCALD, NCK1, NCOA1, NCOA2, NDUFC2, NEDD9, NEK7, NF1, NFAT5, NHERF1, NLK, NLRC3, NME2, NMUR1, NOTCH2, NR3C1, NR4A1, NR4A2, NR4A3, NT5C2, NUCKS1, NUDT3, NUGGC, OAZ1, ORC4, OSBPL9, OSTF1, PABPN1, PAPPA, PARK7, PARN, PARP8, PCGF5, PCM1, PDE3B, PDE7A, PDGFD, PDS5B, PEAK1, PHACTR2, PHF23, PHF3, PHKG2, PIK3AP1, PIK3R1, PIP4K2A, PJA2, PKN2, PLAGL1, PLCL2, PLEK, PLEKHF2, PLEKHG1, PMAIP1, PNISR, PNN, PNRC2, PPIB, PPM1A, PPP1R10, PPP1R15A, PPP2R5E, PPP4R2, PRKAR2B, PSAP, PSIP1, PSMA7, PSMB1, PSPC1, PTBP2, PTGER4, PTK2B, PTP4A1, PTPN12, PTPN22, PTPN4, PTPRA, PTPRC, PTPRCAP, PVRIG, PXK, QKI, RAB10, RAB18, RAB1A, RAB3GAP2, RABAC1, RABGAP1L, RAD51B, RALGAPA1, RANBP9, RAP1A, RAP1B, RAP1GAP2, RAPGEF2, RASA1, RB1, RB1CC1, RBL2, RBMS1, RC3H1, RCN2, REL, REST, REV1, RGS2, RHOA, RHOB, RHOH, RHOQ, RIN3, RMND5A, RNF103, RNF115, RPAP2, RPL24, RPL5, RPL6, RPL7, RPS18, RPS20, RSBN1L, RTRAF, RUNX1, RUNX2, RUNX3, RYBP, SAT1, SCAND1, SCAPER, SCCPDH, SCLT1, SCML4, SDCBP, SEC11A, SENP2, SEPTIN11, SEPTIN7, SEPTIN9, SERINC1, SERINC3, SERTAD1, SESN3, SF3B6, SIPA1L1, SKIL, SLAMF7, SLC11A2, SLC20A1, SLC25A36, SLC25A6, SLC30A5, SLC37A3, SMAD2, SMAP2, SMIM7, SNRPN, SNTB2, SNX6, SOCS5, SPCS2, SPRED2, SREK1, SRPK1, SRRM1, SSBP3, SSR2, ST6GALNAC4, ST8SIA4, STAT4, STMN1, STRBP, STX8, STXBP5, SUCLG1, SUCLG2, SUCO, SUMO2, SUN2, SUPT20H, SWAP70, SYTL3, TAB2, TAF15, TAF7, TAGAP, TALDO1, TBC1D1, TBC1D5, TCF12, TCF25, TESK2, TEX14, TFDP2, TGFBR3, TIA1, TLE4, TLE5, TLN1, TMBIM6, TMCC1, TMEM106B, TMEM154, TMEM59, TMEM65, TNKS2, TNPO1, TNRC6C, TOP2B, TOX, TP53I11, TP53INP1, TPI1, TRAT1, TRERF1, TRIM2, TSC22D2, TSC22D3, TSPAN14, TTC39C, TUBA4A, UBAC2, UBASH3A, UBASH3B, UBB, UBR4, UCHL5, USP24, USP25, USP46, VASP, VAV3, VTI1B, WAS, WBP1L, WDR26, WDR74, WHRN, WWOX, XCL1, XRN1, YTHDC1, YTHDF3, YWHAQ, YWHAZ, ZAP70, ZBTB10, ZBTB20, ZCCHC7, ZDHHC20, ZFAND3, ZFAND5, ZFAND6, ZFP36L1, ZFP36L2, ZMYND11, ZNF277, ZNF654, ZNRF2, ZNRF3, ZSWIM6
Column: 41597_2025_4957_MOESM4_ESM.xlsx-γδ_T-gene

Genes (449): ACTB, ACTR3, ADD1, ADGRE5, AFF1, AKT3, ANO6, AP3B1, ARB2A, ARF4, ARFGEF1, ARHGAP17, ARHGEF6, ARID4A, ARL15, ARL6IP1, ARMH3, ARPC1B, ARPC2, ARPC3, ARPC4, ARPC5L, ATF4, ATF6, ATP5F1A, ATP5MG, ATP5PB, ATP6V1G1, ATP8A1, ATXN7L1, AUH, B2M, BACH1, BANF1, BCAS3, BIN1, BMAL1, BRD2, C1orf21, C6orf62, CAB39, CALR, CAMK1D, CAMK4, CAP1, CAPZA1, CAPZB, CBL, CBLB, CCDC50, CCL4, CCL5, CCNI, CCNL1, CCNY, CCPG1, CD164, CD2, CD244, CD37, CD3D, CD47, CD53, CD63, CD96, CDK14, CDK8, CDYL2, CFLAR, CHD1, CHIC2, CHMP2A, CHST11, CHSY1, CIB1, CKS2, CLINT1, CLIP1, CLTA, CLTC, CMC1, CNOT2, COL19A1, COPS4, COQ10B, CORO1C, COX4I1, COX5B, COX6A1, COX8A, COXFA4, CREM, CST7, CTSW, CYBA, CYRIA, DBI, DCLK1, DDIT4, DDX17, DDX3X, DDX46, DIS3L2, DLG1, DNAJC3, DOCK10, DOCK8, DPF3, DPYD, DUSP5, DYNLT3, EEF1D, EIF3G, ELL2, ELOB, ELOVL6, EMB, EPS15, ERC1, EXOC1, FAABTP, FAM53B, FAR2, FBXL17, FBXL20, FBXW11, FBXW7, FCER1G, FGL2, FGR, FLI1, FNBP1, FNBP4, FOS, FOSB, FOXN3, FRYL, FUNDC1, FUNDC2, FUT8, FYN, G3BP2, GABARAPL2, GALNT7, GATAD2B, GBP2, GCNT2, GFM1, GFOD1, GIMAP4, GLIPR1, GLS, GNB2, GOLM2, GPR171, GPR18, GPR183, GPX4, GSAP, GSE1, GTF3C1, GZMH, HBB, HCLS1, HDAC9, HERPUD2, HINT1, HMOX2, HNRNPM, HOOK3, HSP90B1, HSPA5, ICAM2, ID2, IFI6, IFIH1, IFIT1, IFNAR2, IKZF2, IL12RB2, IL4R, INPP5B, INPP5D, IPO7, IRF2, ISCU, ISG15, ITGA2B, ITGA4, ITGAL, ITGB1, ITGB2, ITM2B, ITM2C, JAK1, JAK2, KAT6B, KDM4C, KDM5B, KIF2A, KLRB1, KLRK1, KMT2E, KRAS, KYNU, LANCL2, LAT2, LAX1, LCP1, LCP2, LITAF, LMBR1, LRBA, LRCH1, LRMDA, LYST, MAP3K2, MAP3K8, MAP4K5, MAPKAPK2, MAPRE2, MAX, MED12L, MED27, MEF2A, MIA3, MOB1A, MOB3A, MRFAP1, MTPN, MYL12A, MYO9A, MYO9B, N4BP1, NAF1, NBN, NCALD, NCOA1, NCOA2, NCR1, NDEL1, NEDD9, NEK7, NFAT5, NFIL3, NHERF1, NKG7, NLRC3, NOL4L, NOP10, NR3C1, NR4A2, NSD1, OGT, OSBPL3, OSBPL8, OSTF1, PARK7, PARP8, PDGFD, PDIA3, PDS5B, PER1, PFDN1, PFN1, PHF11, PHF23, PHKG2, PIAS1, PIK3AP1, PIK3R1, PIM1, PIP4K2A, PITPNM2, PLCG2, PLEK, PLXNC1, PMAIP1, PNN, PNRC2, PPIB, PPP3CA, PPP4R3B, PPP6R3, PRDM2, PRDX1, PREX1, PRF1, PRKAR1A, PRKAR2B, PRRC2B, PSMB9, PSPC1, PSTPIP1, PTK2B, PTPN12, PTPN22, PTPN6, PTPRC, PTPRCAP, PVRIG, RABAC1, RABGAP1L, RAC2, RALGAPA2, RAP1A, RASA1, RASA2, RASAL2, RASSF1, RB1, RBPJ, RC3H1, RDX, REEP5, REL, RGS1, RGS2, RGS3, RIN3, RNF115, RORA, RPAP2, RPL23, RPS6KA3, RSBN1L, RSRC2, RUNX1, RUNX2, RUNX3, SAP18, SAT1, SATB1, SCCPDH, SCG5, SEC11A, SEC24A, SELENOF, SEPTIN1, SEPTIN11, SEPTIN7, SERF2, SERINC3, SERTAD1, SGMS1, SH2D1A, SH2D2A, SH3BGRL3, SKAP2, SKIL, SLAMF7, SLC20A1, SLC37A3, SLC39A14, SLCO3A1, SMARCE1, SNTB1, SP4, SPCS1, SPCS3, SPRY2, SQSTM1, SRI, SRPK1, SRPK2, SRRM1, SRRM2, SRSF3, SRSF7, SSR2, ST6GALNAC4, ST8SIA4, STAP1, STAT1, STAT4, STPG4, STRN3, STX11, STX8, STXBP5, SUMO2, SUPT4H1, SYK, TAF15, TALDO1, TCF12, TEC, TENT5C, TESC, TESK2, TIPARP, TLE4, TLN1, TMBIM6, TMCO1, TMED10, TMEM131, TMEM131L, TMEM50A, TMEM59, TNFAIP3, TPI1, TPM3, TRAM1, TRAT1, TRIM2, TTF2, TUBA1B, TUBA4A, TUT4, TUT7, TXK, TYROBP, UBAC2, UBASH3A, UBASH3B, UBB, UBE2E2, UBE2E3, UBE2R2, UBL5, UBN1, UBR2, UBR3, UBR4, UCP2, UVRAG, VASP, VAV3, VPS13A, VPS13B, VPS13D, VPS41, VTI1B, WAS, WBP1L, WNK1, XCL1, XRN1, YAF2, YWHAQ, ZBTB1, ZBTB16, ZFP36, ZFP36L1, ZFP36L2, ZNF827, ZRANB2, ZSWIM6
Column: 41597_2025_4957_MOESM4_ESM.xlsx-ILCs-gene

Genes (638): ABHD2, ABI1, ABTB3, ACAP2, ACIN1, ACTN1, ADD3, ADIPOR2, ADNP, AFF4, AGK, AGPAT4, AHCYL2, AHI1, AMBRA1, ANKFY1, ANKRD10, ANKRD11, ANKRD12, ANKRD13C, ANKRD17, ANKRD44, APBB1IP, API5, APP, ARHGAP12, ARHGAP15, ARHGAP25, ARHGEF18, ARHGEF6, ARID1A, ARID1B, ARID2, ARIH2, ARK2N, ARL4C, ASH1L, ATP2A2, ATP2B1, ATP2B4, ATRX, B3GLCT, BACH2, BBX, BCL11B, BCLAF1, BDP1, BIN2, BIRC6, BLTP1, BPTF, BRAF, BRD4, BTAF1, BTBD9, CAB39, CACYBP, CAMK1D, CAMK2D, CAMK4, CANX, CARD11, CBFB, CBL, CCAR1, CCDC88C, CCND2, CCND3, CCNI, CCNT1, CCNY, CCR7, CCT4, CCT7, CD28, CD38, CD4, CD44, CD5, CD81, CDK13, CDK14, CDKAL1, CDS2, CENPC, CEP120, CEP85L, CERS6, CHD1, CHD2, CHD3, CHD7, CHORDC1, CHST12, CLASP2, CLEC2B, CMSS1, CNOT1, CNOT4, CNOT9, COX7A2L, CREBBP, CREBRF, CRLF3, CRTC3, CRY2, CSNK1G1, CSNK1G3, CSTF3, CTCF, CTNNB1, CTSC, CUL2, CUX1, CYCS, CYFIP2, CYLD, CYTH1, DCAF5, DDIT4, DDX18, DDX21, DDX5, DENND5A, DGKD, DHX15, DHX36, DHX9, DIAPH1, DIAPH2, DIP2B, DLG1, DMXL1, DNAJA1, DNAJB1, DNAJB4, DNAJB6, DNAJC1, DNTTIP2, DOCK11, DTD1, DYRK1A, EED, EEF1B2, EEF1G, EEIG1, EIF1AX, EIF3E, EIF3H, EIF3L, EIF4G3, ELF1, ELF2, EMP3, EOGT, EPB41, EPC1, ERAP2, ERBB3, ERBIN, ERC1, ERMARD, ESYT2, ETF1, ETNK1, ETS1, EVL, EXOC4, EXOC6, EXOC6B, FAF1, FAM117B, FAM168A, FBXL17, FBXL5, FBXO33, FBXW7, FCHSD2, FGD3, FKBP5, FNIP2, FOXJ3, FOXN3, FRY, FUBP1, FYB1, GAB2, GATAD2B, GCNT2, GCNT4, GIGYF2, GLG1, GLYR1, GMDS, GNAI3, GNAQ, GNB1, GOLM1, GPBP1L1, GPCPD1, GRK5, GSPT2, GTF2F2, GTF2I, GTF3C1, HAPSTR1, HBB, HBP1, HEATR3, HECA, HECTD1, HERC2, HIPK2, HIPK3, HNRNPA0, HNRNPH3, HSD11B1L, HSP90AA1, HSP90AB1, HSPA4, HSPB1, HSPD1, HSPE1, HSPH1, HYCC1, ICAM2, IFITM3, IFNAR1, IFNGR2, IKZF1, IL17RA, IL27RA, IL4R, IL6ST, IL7R, ILF3, IMMP2L, INPP4B, IP6K1, IPMK, IPO7, ISCU, ITGA2B, ITGA5, ITK, ITPR2, IVNS1ABP, JAK1, JAZF1, JMJD1C, KANSL1, KAT6B, KCNA3, KCNAB2, KDM4C, KDM5B, KDM7A, KHDRBS1, KLF2, KLF3, KLHDC10, KMT2C, LARS1, LBR, LCLAT1, LCOR, LCP1, LDLRAD4, LEF1, LNPEP, LPIN1, LPIN2, LRRC8C, LRRC8D, LUC7L, MACF1, MAGI3, MALT1, MAML1, MAML2, MAN1C1, MAN2A1, MAP3K1, MAP3K2, MAPK1, MAPKAPK2, MARK3, MBNL1, MBP, MDM4, ME2, MED13, MED13L, MED7, MGAT4A, MICU2, MLLT3, MMD, MOB3A, MORF4L1, MORF4L2, MPHOSPH8, MPP7, MRTFA, MSI2, MT-ND2, MTA3, MTMR3, MTREX, MTSS1, MYCBP2, MYLIP, NAA15, NAV3, NBR1, NCOA3, NCOA7, NDFIP1, NDFIP2, NFATC2, NFATC3, NIPBL, NKTR, NLRC5, NOL11, NOL4L, NOL9, NOP56, NOP58, NRF1, NSA2, NSD1, NSF, NT5C2, NUAK2, NUCLEOLIN, NUFIP2, NUP88, OGDH, PACS1, PAK2, PAN3, PAPOLA, PARN, PBRM1, PCED1B, PCGF5, PCNA, PDCD4, PDCD6IP, PDE3B, PDE4D, PDE7A, PDPK1, PDS5A, PDS5B, PELI1, PELI2, PER1, PFKFB3, PHACTR2, PHF12, PHF20L1, PHF3, PHIP, PHKG2, PJA2, PKN2, PLCL1, PLEKHA2, POLD3, POLR1F, POLR2B, POU2F1, PPARD, PPIG, PPP1CB, PPP2R2A, PPP2R5C, PPP6R3, PRKACB, PRKAG2, PRKCA, PRKCE, PRKCQ, PRKD3, PRPF39, PRRC2B, PSMD12, PSME1, PTP4A2, PTPN1, PUM1, PUM2, PYGM, QRICH1, R3HDM1, R3HDM2, RAB22A, RAB7A, RACK1, RAF1, RALGPS2, RALY, RAP1GDS1, RAPGEF2, RASA3, RASGEF1B, RASSF3, RBM5, RBM6, RCOR1, RETREG1, REV3L, RFTN1, RFX3, RGCC, RGS10, RGS19, RIC8B, RICTOR, RIPOR2, RNF139, RNF169, RNF216, RNF40, RNFT1, RNGTT, RPIA, RPL10, RPL10A, RPL11, RPL17-C18orf32, RPL22, RPL23, RPL24, RPL27, RPL27A, RPL29, RPL3, RPL34, RPL35, RPL37, RPL38, RPL4, RPLP0, RPLP2, RPRD2, RPS13, RPS15, RPS16, RPS23, RPS24, RPS25, RPS27A, RPS29, RPS3, RPS3A, RPS5, RPS6, RPS6KA3, RPS7, RPS8, RSBN1, RSRC1, RSU1, RUNX1, S1PR1, SARAF, SATB1, SBF2, SCAPER, SCML4, SEC31A, SEC63, SECISBP2, SELL, SEPTIN6, SERINC5, SETX, SFMBT2, SIK2, SINHCAF, SIPA1L1, SKAP1, SKP1, SLC12A2, SLC16A1, SLC1A2, SLC23A2, SLC4A7, SLC71A1, SLC7A1, SLTM, SMAD3, SMARCA2, SMARCA5, SMC4, SMCHD1, SMG1, SMURF2, SMYD3, SNAPC1, SND1, SNRK, SNRNP70, SNTB1, SOD1, SPNS1, SPOCK2, SPPL3, SPTAN1, SPTBN1, SPTLC2, SREBF2, SRP72, SRPK2, SRSF2, SRSF4, SS18, SSR4, ST13, ST8SIA1, STAT3, STAT5B, STIM2, STK17A, STK24, STK26, STK38, STK39, STK4, STT3B, SUGT1, SUPT20H, SVIL, SYNCRIP, TAF1D, TASOR, TASP1, TBC1D15, TBC1D5, TCERG1, TCF20, TCF7, TCP1, TCP11L2, TESPA1, TFAM, TGFB1, THEMIS, THOC2, TLK2, TMCC1, TMED10, TMEM123, TMEM156, TMEM50B, TMEM65, TMEM71, TNIK, TNPO1, TNPO3, TNRC6A, TNRC6B, TNRC6C, TOB2, TOM1, TOMM70, TOP2B, TPP2, TPT1, TRAT1, TRMT112, TRRAP, TSEN2, TSPAN5, TTC17, TUT4, TXK, TXLNG, UBALD2, UBAP2, UBASH3A, UBE2D2, UBE2H, UBE2V2, UBR1, URI1, USP3, USP34, USP37, USP47, USP9X, UTRN, VAPB, VGLL4, VIM, VPS37B, VTI1A, WAPL, WASF2, WDR33, WDR37, WDR43, WTAP, WWOX, XPO1, XPO4, XPO6, XYLT1, YTHDF2, YY1, ZBTB20, ZBTB41, ZBTB44, ZC3H13, ZC3H15, ZC3H7A, ZC3HAV1, ZCCHC9, ZEB1, ZFC3H1, ZFR, ZHX2, ZMYM2, ZMYND11, ZMYND8, ZNF148, ZNF207, ZNF277, ZNF609, ZNF638, ZNF644, ZNF827, ZNRF2, ZRANB1, ZZZ3
Column: 41597_2025_4957_MOESM4_ESM.xlsx-NaΪve_CD4_αβ_T-gene

Genes (700): ABCE1, ABHD2, ABI1, ABTB3, ADD3, ADIPOR2, AEBP2, AFG2A, AGK, AGPAT4, AHCYL2, AHI1, AKT3, AMBRA1, ANKRD10, ANKRD17, ANKRD28, ANKRD42, AP1G1, AP2B1, AP3S1, APP, APPBP2, ARAP2, ARFGAP3, ARHGAP15, ARHGAP18, ARHGAP25, ARHGAP35, ARHGEF18, ARID1B, ARIH2, ARK2N, ARL8B, ARRDC3, ASAP1, ATF1, ATF2, ATF7IP2, ATP2A2, ATP2B1, ATP8A1, ATRX, B3GNT2, BACH2, BBX, BCAS3, BCLAF1, BDP1, BIN2, BIRC6, BNIP3L, BPTF, BRWD1, BTF3L4, BZW1, BZW2, CACYBP, CALCOCO2, CAPRIN1, CASS4, CAST, CBFB, CBL, CBLL1, CCAR1, CCNC, CCND3, CCNT1, CCNT2, CCR7, CCT3, CCT4, CCT5, CCT6A, CCT7, CCT8, CD38, CD5, CD79A, CD8A, CD8B, CDK12, CDKAL1, CDS2, CEBPZ, CEP120, CEP170, CEP192, CEP85L, CERS6, CHD2, CHD7, CHD8, CHORDC1, CKS2, CLASP2, CLCN3, CMSS1, CNOT2, CNOT4, COPS2, COX17, CREBBP, CREBRF, CRK, CRLF3, CRTAM, CRY1, CRY2, CSDE1, CSGALNACT2, CSNK1G1, CSNK1G3, CSTF3, CTNNBL1, CTSC, CUL3, CYTIP, DAPL1, DDX18, DDX21, DDX50, DDX6, DENND1A, DGKD, DHX15, DHX36, DMXL1, DNAJA1, DNAJB1, DNAJB4, DNAJB6, DNAJC1, DNTTIP2, DOCK10, DOCK2, DOCK9, DPM1, DTD1, DUSP16, DYRK2, EEF1B2, EEF1G, EEF2, EEIG1, EFR3A, EHBP1, EIF2A, EIF3E, EIF3F, EIF3G, EIF3J, EIF3M, EIF4B, EIF4E, EIF5, ELF1, ENY2, EOGT, EPB41, EPC2, ERAP2, ERBB3, ERC1, ERMARD, ESYT2, ETF1, ETNK1, EXOC2, EXOC5, EXOC6B, FAF2, FAM117B, FAR1, FBL, FBXO34, FBXW7, FLNB, FNDC3A, FNIP2, FOXJ3, FRS2, FRY, FUBP1, FXR1, G2E3, G3BP1, GAB2, GATAD2B, GCNT2, GIGYF2, GLIPR1, GLYR1, GMDS, GNAI3, GPCPD1, GPR171, GPR174, GPR18, GSPT1, GTF2F2, GTF2H1, GTF2I, GZMH, HAPSTR1, HAUS6, HBP1, HBS1L, HECA, HECTD1, HERC4, HERPUD2, HIPK2, HMBOX1, HMOX2, HNRNPA1, HNRNPC, HNRNPDL, HNRNPU, HPSE, HSD11B1L, HSP90AA1, HSP90AB1, HSPA4, HSPA8, HSPA9, HSPB1, HSPD1, HSPE1, HSPH1, HUWE1, IARS1, IGF2BP3, IL17RA, IL27RA, IL7R, ILF3, ILRUN, IMMP2L, IMMT, INO80, IP6K1, IPMK, IPO9, ITCH, ITGB7, ITK, ITSN2, JAK1, JAML, KANSL1, KARS1, KAT7, KATNBL1, KDM5A, KDM6A, KDSR, KLF13, KLF2, KLHL24, LARP1, LARP4, LARS1, LATS1, LBR, LCK, LCLAT1, LCOR, LCP1, LDLRAD4, LEF1, LIMD2, LNPEP, LPIN1, LPIN2, LRPPRC, LRRC8D, LRRFIP2, LTN1, LUC7L3, MACO1, MAGI3, MAMDC4, MAML1, MAN2A1, MAP2K4, MAP4, MAP4K4, MAPK8, MAPRE1, MARCHF5, MARCHF7, MAT2A, MBNL1, MBP, MBTD1, MCCC1, MDM4, ME2, MED12L, MED13, MED7, METAP2, MFSD6, MICU2, MKLN1, MMD, MON2, MORF4L2, MPP7, MRPS9, MRTFA, MT-ND1, MT-ND3, MT-ND4, MT-ND6, MTA3, MTERF3, MTREX, MTSS1, MYC, MYSM1, NAA15, NAA16, NAA25, NAF1, NARS1, NAV3, NCOA6, NDEL1, NDFIP1, NEMF, NFATC3, NFYC, NIFK, NIPBL, NKTR, NLK, NMUR1, NOL4L, NOL9, NOP56, NOP58, NOTCH2, NPM1, NR4A1, NSA2, NT5C3A, NUAK2, NUDC, NUDT3, NUMA1, NUP88, OGDH, OGT, OLA1, OSBPL9, OTULINL, PABPC1, PACS1, PAIP2, PAK2, PAN3, PAPOLA, PAPOLG, PARP8, PBRM1, PCED1B, PCF11, PCMTD1, PDCD10, PDE4B, PDE4D, PDE7A, PDS5A, PEAK1, PELI1, PELI2, PGGT1B, PHC3, PHF12, PHF20L1, PHF3, PIP4K2A, PIP5K1A, PITPNB, PKN2, PLAGL1, PLEKHB2, PNPLA8, POLR1F, POU2F1, PPARD, PPM1A, PPP1R10, PPP1R12A, PPP2R2A, PPP6C, PREX1, PRKAG2, PRKCA, PRKCE, PRKCQ, PRKD3, PRMT1, PRPF39, PRPF40A, PRRC2B, PSEN1, PSMB7, PSME4, PTBP2, PTP4A1, PTPN1, PTPN11, PTPN22, PTPRA, PUM1, PUM2, QRICH1, R3HDM2, RAB22A, RAB7A, RACK1, RALGAPA1, RALGAPA2, RALGPS2, RALY, RAN, RANBP17, RANBP2, RANBP9, RASA3, RASGEF1B, RASGRP1, RB1CC1, RBM10, RBM26, RBM39, RBMS1, REPS1, RESF1, RETREG1, REV1, RFTN1, RGS10, RHEB, RHOA, RHOB, RIC1, RIC8B, RIF1, RIOK3, RIPOR2, RMND5A, RNASEH2B, RNF111, RNF149, RNF216, RNF40, RNGTT, RNMT, ROCK2, RPL10A, RPL11, RPL17-C18orf32, RPL22, RPL23, RPL24, RPL27, RPL27A, RPL28, RPL29, RPL3, RPL32, RPL34, RPL35, RPL36AL, RPL37, RPL38, RPL4, RPL5, RPL6, RPL7, RPL7A, RPLP0, RPLP2, RPS11, RPS12, RPS13, RPS15, RPS16, RPS17, RPS18, RPS20, RPS21, RPS23, RPS24, RPS25, RPS27A, RPS29, RPS3, RPS3A, RPS4X, RPS5, RPS6, RPS7, RPS8, RPS9, RPSA, RRP15, RSU1, RTN4, RUFY1, S1PR1, SATB1, SBF2, SBNO1, SCAF4, SCML4, SEC31A, SEC63, SECISBP2, SELL, SEMA4A, SENP2, SENP6, SEPTIN6, SEPTIN7, SERP1, SETX, SF3B3, SFMBT2, SFPQ, SGMS1, SIPA1L1, SIRT1, SKAP1, SKIL, SLAIN2, SLC11A2, SLC12A2, SLC16A1, SLC25A36, SLC25A6, SLC30A7, SLC43A2, SLC4A7, SLC71A1, SLC7A1, SLMAP, SLTM, SMAD2, SMAD3, SMARCA4, SMARCC1, SMC1A, SMC6, SMCHD1, SMG1, SMURF2, SMYD3, SND1, SNRK, SNRNP70, SNRPD2, SNRPF, SNRPN, SNTB1, SNU13, SOD1, SP110, SPOCK2, SPRED2, SPTBN1, SREBF2, SREK1, SRSF6, SSBP3, SSR4, ST13, ST6GAL1, STAG1, STAG2, STAT4, STK17B, STK26, STK38, STK39, STXBP3, SUCLG2, SUGT1, SVIL, SYNCRIP, TAF1D, TAF4B, TASP1, TAX1BP1, TBC1D15, TBC1D23, TBCA, TCERG1, TCF7, TCP1, TCP11L2, TESK2, TESPA1, TFAM, TGFB1, TGFBR2, THEMIS, TLK1, TLK2, TMEM123, TMEM131, TMEM131L, TMEM65, TMEM71, TMEM87A, TMOD3, TNIK, TNKS, TNPO1, TNPO3, TNRC6B, TOMM70, TOP2B, TOPORS, TPP2, TRDMT1, TRIM26, TRPM7, TRPS1, TRRAP, TSPAN5, TXK, TXLNG, U2SURP, UBAC2, UBAP2, UBAP2L, UBE2B, UBE2D2, UBE2H, UBN1, UBQLN1, UBXN11, UHRF2, UPF1, URI1, USP10, USP16, USP34, USP7, USP9X, UTRN, VPS13A, VPS13D, VPS37B, VPS53, VTA1, WAC, WAPL, WASF2, WBP1L, WDR33, WDR37, WDR43, WDR48, WHAMM, WIPI2, XIAP, XPO1, XPO4, XPO6, XRN1, XRN2, YEATS2, YTHDF2, ZBTB10, ZBTB41, ZBTB44, ZC3H13, ZC3H15, ZC3HAV1, ZCCHC7, ZCCHC9, ZDHHC17, ZEB1, ZFC3H1, ZHX2, ZMYND11, ZNF148, ZNF207, ZNF280C, ZNF609, ZNF827, ZRANB1, ZZZ3
Column: 41597_2025_4957_MOESM4_ESM.xlsx-NaΪve_CD8_αβ_T-gene

Paper: PMC12008294 (part 2 of 4)
